Source: Rummagene, which extracts columns of genes from supplementary tables. Genes are given as human symbols even where the study used another organism, and not in the table's order.

Genes (13): CACNA2D1 EIF3A EPB41L4A GPR52 LRFN2 NFS1 PPP1R3E RAB4A SHOX2 SLC35G2 THUMPD2 USP28 ZNF319
Column: media-6.csv--Unnamed_136

Genes (13): ACAD10 B9D2 CSDE1 DHX37 EIF3B KIDINS220 LRSAM1 MFSD1 PARVG PRC1 RAB5B S1PR2 SIPA1L2
Column: media-6.csv--Unnamed_137

Genes (13): ADGRB1 ARHGAP20 BCAT2 BLM CLDN10 CYB5B EIF3H MCU PEX11G PHF12 PLPPR2 PXDN SRCIN1
Column: media-6.csv--Unnamed_138

Genes (13): ACVR2B CACNB3 CLDN8 EIF3I LRRC4 MTA3 RAB6A SLC7A6 SMURF2 TRMT5 TTYH3 USP5 UVSSA
Column: media-6.csv--Unnamed_139

Genes (13): AARS2 ALMS1 CARNS1 CBL GRAMD1A MAP4K2 MLF2 SLC44A4 SMYD3 SOCS6 SPSB3 STARD13 VSIR
Column: media-6.csv--Unnamed_140

Genes (13): B9D2 CMIP DOCK6 HCN3 IL33 KCNG4 MOGS PIAS2 RAB27A RUSF1 SLC39A8 SLC4A4 ZNF608
Column: media-6.csv--Unnamed_141

Genes (13): ASIC3 ATPAF1 CALCOCO1 CALM3 COX19 CYB5B FN3K MARCHF4 MTUS1 PKMYT1 RABGGTA RNF103 VAMP4
Column: media-6.csv--Unnamed_142

Genes (13): CACNB4 EEPD1 KCNB2 KIF17 MTARC1 NOD2 PIGQ RAB5C STX11 USP5 XPO5 ZBTB4 ZNF486
Column: media-6.csv--Unnamed_143

Genes (13): ASH2L BECN1 COG6 COL18A1 DUSP16 MALL MMP20 PHRF1 RAC1 TINAGL1 TNS3 UNC79 USP14
Column: media-6.csv--Unnamed_144

Genes (13): CBLB CLDN8 GPR158 IFRD2 KMT2D MLF2 OLFM2 PARP12 PLEKHA4 PREX1 RAC2 USP2 XYLT1
Column: media-6.csv--Unnamed_145

Genes (13): CASKIN2 CMIP FBRSL1 GAREM1 IFIH1 KIFC2 MAPKAPK3 NREP PEA15 PYGO2 RAD9A SH3BP5L TMEM181
Column: media-6.csv--Unnamed_146

Genes (13): ARHGAP21 ARHGAP31 CALM3 CREB3L1 CREB3L2 EPB41L5 HYAL2 KDM7A LDB2 RAD21 SELENOP SEMA3B TRIP12
Column: media-6.csv--Unnamed_147

Genes (13): ACVR1B BEND3 CLDN9 CRAMP1 DGAT1 IPPK LNPK RAD23B RBSN SLMAP SSPN STARD9 TRIP11
Column: media-6.csv--Unnamed_148

Genes (13): ACTN1 DUSP16 FXR1 HECW2 MANF MEAF6 PDF RAD51C RNF213 SPOCD1 TRIP10 USP10 WDFY1
Column: media-6.csv--Unnamed_149

Genes (13): B4GALT4 FMNL3 GPAM IL33 ILKAP ILRUN KIF9 KMT2D MRTFA RAD51B RPTOR TRIP4 USP7
Column: media-6.csv--Unnamed_150

Genes (13): ALS2 B4GALT3 BEGAIN CERS5 ERAP2 GTF3C4 KDM7A MOK NPL PCED1A RAB7A SRGAP1 ZNF697
Column: media-6.csv--Unnamed_151

Genes (13): B4GALT2 CDK2AP1 DPP9 FNDC3B HAUS8 KCNAB1 LNPK NECAB1 NYNRIN PKMYT1 QSOX1 RAD51D WDR48
Column: media-6.csv--Unnamed_152

Genes (13): ACTN4 ADGRB2 B3GALNT1 B4GALT5 CARD9 CHD8 DUSP26 KCTD16 PIGQ PRRT1 RAF1 RGN SIAH2
Column: media-6.csv--Unnamed_153

Genes (13): B3GALT2 CACHD1 CALML3 CNOT8 ECSCR FNIP2 FXR1 MICAL1 MTMR7 OTUB2 PTK6 RAG2 USP14
Column: media-6.csv--Unnamed_154

Genes (13): B3GALT1 CERK CGN HROB IL22RA1 ILKAP MTA1 P3H1 TAOK2 USP36 VAT1L WNT5B ZNF251
Column: media-6.csv--Unnamed_155

Genes (13): ACTA2 ATP6V0D1 CDK2AP1 CRTC3 CYREN HACE1 PITPNM2 SERPINH1 SETMAR SLIT2 USP2 ZBP1 ZSWIM6
Column: media-6.csv--Unnamed_156

Genes (13): ACTN4 BLMH CAD CLPTM1L GINS3 ITGBL1 KIFC2 NOL4 NUFIP2 RALGDS SEC22C SLAIN2 TNRC6C
Column: media-6.csv--Unnamed_157

Genes (13): AUNIP CACNA2D4 CALML3 CALR CREB3L1 EPS8L2 IRF2BPL JCAD KIAA1586 PDLIM1 RANBP1 TBC1D14 TRADD
Column: media-6.csv--Unnamed_158

Genes (13): CNOT9 CPNE6 DDX31 DIP2B DPF3 MBTPS1 MIB1 MMS19 RANGAP1 SCNM1 TUBB1 USP10 USP37
Column: media-6.csv--Unnamed_159

Genes (13): ANP32A DBNDD1 DNAJC1 ELAPOR1 FMNL3 RANBP10 RAP1A RMND5A SHTN1 SLC39A13 SNX4 TADA2B WNT5B
Column: media-6.csv--Unnamed_160

Genes (13): CERS5 CPNE5 DDA1 DEPTOR FAM234B NPRL3 P2RX6 RAP1B SEMA4A SNX3 SORCS2 TBCK ZBP1
Column: media-6.csv--Unnamed_161

Genes (13): AHNAK COLEC12 DPP9 GAN KL PTPN1 RAP1GAP SFRP1 ST6GAL1 TMEM259 TSHZ3 URI1 WDR35
Column: media-6.csv--Unnamed_162

Genes (13): ADAM19 AIFM1 ARHGAP18 CALR CAMK4 MLST8 NCKAP5L NMNAT1 PDCL3 PTK7 RAPSN RGN VPS18
Column: media-6.csv--Unnamed_163

Genes (13): CADPS2 CYP3A43 DERL3 DPF3 GBA2 GBF1 HERPUD2 MTA1 NABP2 RARA SHROOM3 SLC7A5 ZNF398
Column: media-6.csv--Unnamed_164

Genes (13): ANP32A ARHGEF1 ATL2 CAMK2A DENND1A KLHL42 L3MBTL4 RAB9A RARB RIPK1 ST3GAL2 STIM2 ZFYVE21
Column: media-6.csv--Unnamed_165

Genes (13): ATG12 ATP6V0D1 CRADD DDX54 HM13 KLC2 LRFN1 MEAK7 NHERF1 NPRL3 PDLIM2 PDP2 RARG
Column: media-6.csv--Unnamed_166

Genes (13): ABCG5 FBXL17 GAN IGSF9 KIF3B MOB2 RARRES1 SEC22C SECISBP2 SLC7A14 SYNGR3 TNFSF13 ZFAT
Column: media-6.csv--Unnamed_167

Genes (13): ABCG8 ADAM15 CAMK4 DPP10 MARCHF7 NUP210L PRRG4 PTPN2 RARRES2 RCCD1 SLC38A1 TAOK1 ZFYVE9
Column: media-6.csv--Unnamed_168

Genes (13): ADAM9 ASPSCR1 KIAA1614 LRRC3 NCEH1 NRXN1 RASA1 SFRP5 SH3RF1 SLC13A3 SLC16A3 SLC7A5 SYNGR2
Column: media-6.csv--Unnamed_169

Genes (13): AIDA CDS2 EP400 GDPD5 IQANK1 METTL16 MICAL3 NRXN2 PDLIM1 PTDSS2 RASGRF1 RNF185 SFMBT2
Column: media-6.csv--Unnamed_170

Genes (13): ARHGAP23 CAMK2A CNOT9 FBXO38 FTO NLGN2 OTOF PABPC4 PKDCC PRX RASGRF2 TENT4B USP46
Column: media-6.csv--Unnamed_171

Genes (13): ARHGEF28 CCDC146 CTDP1 ELOVL6 GPR107 HIVEP3 HM13 NIBAN2 SLC39A13 SNAP23 STAMBPL1 TDRD3 TGFBRAP1
Column: media-6.csv--Unnamed_172

Genes (13): COL23A1 FOXP2 IFT80 KDM5A MLPH MOB2 NAPG P2RX6 PTN RAB17 TRIM11 VWA1 ZFYVE28
Column: media-6.csv--Unnamed_173

Genes (13): ACVRL1 C1orf21 CEP126 COL20A1 CPSF4L DEPDC7 EVA1C NAPA PTPN3 R3HDM4 RFX7 SLC38A1 WDR77
Column: media-6.csv--Unnamed_174

Genes (13): CSRNP2 FBXO38 GGACT MYH7B NEXN NTN4 PTPN4 RECQL5 RHBDF1 SLC25A23 ST3GAL3 TMEM259 ZNF319
Column: media-6.csv--Unnamed_175

Genes (13): AIFM1 ATPAF2 CACNG8 HTRA3 POGK RGS9 SCUBE2 SIPA1L2 ST8SIA1 TDRD3 TRAPPC6A TXNDC5 ZSCAN31
Column: media-6.csv--Unnamed_176

Genes (13): ARHGAP20 BCKDHA CARD14 CLPB DERL3 EBAG9 FBP2 PAPOLG SRSF4 SYAP1 TRIB3 USP28 VOPP1
Column: media-6.csv--Unnamed_177

Genes (13): ACTN2 BMP1 C1orf116 CXCR5 DHX37 INTS14 MARK4 NLRP12 ORMDL1 PDRG1 RRP9 SIGIRR TRMT5
Column: media-6.csv--Unnamed_178

Genes (13): CAMK2B CARNS1 CBFA2T2 MED21 MYADM NOC3L PHF12 PMEL RAB40C RBL1 SUCLG2 TAF1D TRIM11
Column: media-6.csv--Unnamed_179

Genes (12): ARHGAP12 ATG12 CDADC1 CENPL CSRNP2 DOCK6 PLEKHA2 PTPN11 RASAL3 RNF25 SUCLG1 UVSSA
Column: media-6.csv--Unnamed_180

Genes (13): CCNB1IP1 COP1 GRAMD1A MAPKAP1 MARCHF4 RBL2 SESTD1 SMDT1 TJP2 TRIM24 TRIM8 TTC23 TXNDC5
Column: media-6.csv--Unnamed_181

Genes (13): CCDC181 CCIN CD86 CLPB DHX58 HCN3 HRH4 KIF17 LMBR1 MRPL14 MYOM2 RCCD1 URM1
Column: media-6.csv--Unnamed_182

Genes (13): CALCOCO1 CDKL1 COL21A1 CYP7B1 IL33R NDUFAF5 NECTIN4 SCPEP1 SIPA1 SYNGR2 UNC79 XPO4 ZP4
Column: media-6.csv--Unnamed_183

Genes (12): BANF1 CAMK2B DERL1 MAP3K13 NTN1 PREX1 PTPN13 RBM4 RNF185 SFSWAP SNX27 ZBTB4
Column: media-6.csv--Unnamed_184

Genes (13): CABLES1 CCDC28B CDADC1 DCAF5 NFKBIZ NT5DC2 PHRF1 PKDCC RBMS1 SACK1D SLC4A5 TMEM181 TP53INP1
Column: media-6.csv--Unnamed_185

Genes (13): ARHGAP21 ARHGAP9 CAB39L CDYL CTDP1 FGF18 MBOAT7 MRPS9 MYLK3 PLEKHA4 PTPN14 RBMS2 TRIM8
Column: media-6.csv--Unnamed_186

Genes (13): ABCG2 ARHGEF2 BCKDHB COL23A1 CRAMP1 DPM2 EPB41L5 FKRP HS1BP3 ITM2C MRPS6 PTPRB URM1
Column: media-6.csv--Unnamed_187

Genes (13): HIF3A KIAA1549 LIN7A MMP28 MRPS5 NECTIN4 NEXN PTPRE RASSF9 RBP2 TNFRSF8 TSPAN14 WDFY1
Column: media-6.csv--Unnamed_188

Genes (13): ATPAF2 BEND3 CDT1 CPLX3 EXOC3L4 IQGAP1 MRTFA NXN PTPRF SKI SNX27 TNFSF8 ZSCAN5A
Column: media-6.csv--Unnamed_189

Genes (13): BEGAIN CCND1 EBAG9 GDPD3 KAZALD1 MED26 NRP1 PTPRG RFT1 RNF213 SACK1D SIL1 SKIL
Column: media-6.csv--Unnamed_190

Genes (13): DIAPH3 GNPTAB GPAM IKZF4 KYAT1 MED27 MRPL32 MYADM PTPRJ RCN1 TMEM163 TTC5 WDR48
Column: media-6.csv--Unnamed_191

Genes (13): ADGRB2 ALS2 CD84 CENPL CHST8 FDXACB1 ITM2C NOL12 PTPRK QKI RDH5 SKP1 TSC22D4
Column: media-6.csv--Unnamed_192

Genes (13): BCL2 CD247 FNIP2 ITM2B MMP25 PINK1 PRRC2A PTPRM QSOX1 SMDT1 TMEM11 TSPAN14 TSSK3
Column: media-6.csv--Unnamed_193

Genes (13): AIM2 AKAP1 CDT1 CHD8 COG7 GGH PRPH2 PTPRN2 SCAF11 SFTPB SKP2 USP36 ZNF576
Column: media-6.csv--Unnamed_194

Genes (13): CACHD1 DIAPH3 KCNAB3 MAP4K4 MYOM2 PITPNM2 PROM1 PTPRO RDX SLA THTPA VMP1 ZMAT3
Column: media-6.csv--Unnamed_195

Genes (13): BRCC3 CAMK2D EIF2AK3 KSR1 MYOZ3 PTPRR REEP1 RELA SLAIN2 TNRC6C TSC22D4 YTHDC1 ZNF106
Column: media-6.csv--Unnamed_196

Genes (13): ACD ANKRD13A FSD1 HOMER2 JCAD MIDEAS PALS1 PTPRS RELB SLC14A2 SLC25A51 TSSK3 USP37
Column: media-6.csv--Unnamed_197

Genes (13): AKAP1 CABLES1 DIP2B DOCK8 HHIP HOMER1 LRRFIP1 PTBP2 RAPH1 REN SHTN1 SLC39A7 TSC22D1
Column: media-6.csv--Unnamed_198

Genes (13): ARHGEF6 ASAP2 AURKB BLVRA CPNE5 DCAF10 ELL MYLK3 NGB RANBP10 RENBP SLC1A2 VMP1
Column: media-6.csv--Unnamed_199

Genes (13): AKAP7 ARHGEF2 CDK15 FAM234B ISCA1 NELFE NR1I2 PTPN1 PVR SFTPC TRIM7 UPF1 XPR1
Column: media-6.csv--Unnamed_200

Genes (13): CAMK2D CDH22 FCGBP IL27RA LARGE1 NBEAL1 NCKAP5L NECTIN1 NUAK2 RET TSHZ3 WDR20 ZXDC
Column: media-6.csv--Unnamed_201

Genes (13): BCL2L1 BCL2L14 ELL GALNT17 GBA2 MTSS2 PROZ RFT1 RNF170 SH3BP5 SLC1A3 VPS18 WFDC1
Column: media-6.csv--Unnamed_202

Genes (13): ADAMTS12 CD34 NECTIN2 NOX5 REV3L SFTPD SHROOM3 SLC4A3 TMEM88 TRIM7 TTC5 WDFY4 WHR1
Column: media-6.csv--Unnamed_203

Genes (13): ADAMTS10 AKAP6 CD247 CTDSP1 CYBC1 DENND1A KLHL25 LDB1 MRPL44 NUAK2 RFC1 STIM2 VAPB
Column: media-6.csv--Unnamed_204

Genes (13): ABCD3 ARAP3 ATG5 BMP3 CAMK2G COG7 LRFN1 LRRC2 MEAK7 PER3 RFC2 RNF170 VAPA
Column: media-6.csv--Unnamed_205

Genes (13): ABCD4 FYCO1 GZF1 MYOZ3 PER2 RFC3 ROCK2 SLC7A14 SLCO5A1 UBTD2 UPF3A VANGL1 ZFAT
Column: media-6.csv--Unnamed_206

Genes (13): CAMK2G CD5L DPP10 INTS3 MAPK8IP1 PAGR1 PTPN2 PXMP2 RFNG SBF2 SLC25A51 SYNJ1 WIPF3
Column: media-6.csv--Unnamed_207

Genes (13): KIAA1614 LRRFIP1 MAGI1 MTMR14 PXN RIPOR1 RNF146 SBF2 SH3RF1 SLC2A1 ST3GAL5 STX8 TRIM27
Column: media-6.csv--Unnamed_208

Genes (13): ABHD8 BBS2 DLGAP2 EP400 IER3 INF2 INTS4 MED25 RFX1 RNF146 SCARB1 SFMBT2 SLC2A5
Column: media-6.csv--Unnamed_209

Genes (13): ARHGAP23 AURKB BCL2L2 CAPN13 CDC73 PEX5 PRX PSMF1 RRP36 SHARPIN SLC3A1 ST6GALNAC5 SUDS3
Column: media-6.csv--Unnamed_210

Genes (13): BMP4 CCDC146 CORO7 GLYATL1 GPR107 KIF23 PYGB RFX2 SFXN3 SGCB SPHK1 XPR1 ZNF239
Column: media-6.csv--Unnamed_211

Genes (13): ACTR6 CARS2 HYI IGDCC4 LARGE1 PTN PYGL RAB11B RFX3 SLC4A1 SQSTM1 TBX4 ZNF611
Column: media-6.csv--Unnamed_212

Genes (13): COL20A1 MED25 MRPS25 MTSS2 PYGM QTRT1 RFX4 RNF128 SGPL1 SLC4A2 SLC4A7 TMEM129 ZFYVE28
Column: media-6.csv--Unnamed_213

Genes (13): CDC16 DLG5 DNAI2 GDF5 MRPL24 MYH7B NADK PLEKHB1 PTPN3 RGS3 SHARPIN SLC4A8 VAPB
Column: media-6.csv--Unnamed_214

Genes (13): ARMH3 MEX3A NCOA3 POGK PTPN4 RGS7 SCARB2 SGK1 SPATS2 TAX1BP1 TP53INP2 VAPA ZNF239
Column: media-6.csv--Unnamed_215

Genes (13): CALCA CHAF1B EIF2B5 FAHD1 MAGED1 MYO18A RGS10 SCG5 SCUBE2 SRPRB STRADA USP28 ZSWIM4
Column: media-6.csv--Unnamed_216

Genes (13): CANX CPNE3 DHX37 ENOPH1 MAGI1 PXYLP1 QTRT1 RGS12 RPH3AL SGSH SMTN TCTN1 TRIB3
Column: media-6.csv--Unnamed_217

Genes (13): ADAMTS1 BUD31 CERS4 CLTCL1 MARK4 MRRF NCOA3 PHF12 RCSD1 RHEB RHOU SACK1G SLC5A3
Column: media-6.csv--Unnamed_218

Genes (13): ABHD17C CAPG CHAF1B CHMP4C DLGAP2 FXR2 GRK1 MTMR2 PGBD5 RAB40C SGTA UVSSA WNK4
Column: media-6.csv--Unnamed_219

Genes (13): ACTN3 CANX DHRS3 ESS2 GLYATL1 GRAMD1A PTPN11 RING1 RPRD1B SH3BGR SIRAL1 SPTLC2 WNK2
Column: media-6.csv--Unnamed_220

Genes (13): BCL3 CASTOR1 CCNB1IP1 CLTCL1 CPEB1 CPNE1 GDF15 HCN3 PUDP RIC3 SPECC1 TMEM129 ZNF77
Column: media-6.csv--Unnamed_221

Genes (13): AFAP1 AP1G2 CALCOCO1 CAPG CAPN1 CCDC181 CCNI2 CD38 DLG5 NUMBL PRUNE1 SKOR2 VCPKMT
Column: media-6.csv--Unnamed_222

Genes (13): AIMP1 AP1M1 CATSPERG ESS2 GPBP1L1 MEX3A NAA16 NPEPPS SH3BP2 USP9X ZBTB4 ZBTB8A ZNF462
Column: media-6.csv--Unnamed_223

Genes (13): ARHGAP22 ARRDC5 BICDL1 CAPN2 CCNJL MYG1 PHRF1 SGCE SLC6A4 STRADA SYN3 TMEM59 ZP4
Column: media-6.csv--Unnamed_224

Genes (12): CAPN1 CAPN3 ENTPD1 FAM3A HERC3 HMBOX1 KMT2C PLEKHA4 PTPN13 PXYLP1 SH3GL1 TSPOAP1
Column: media-6.csv--Unnamed_225

Genes (13): BAG3 CCNC DLGAP3 EPB41L5 FANK1 MRRF PHLDB3 RNASE1 RNASEH2B SH3GL2 SLC4A5 UBL4A USP9X
Column: media-6.csv--Unnamed_226

Genes (13): ARID1A CAPN2 DHRS3 EPS15L1 G6PC3 HERC2 KIAA1549 PTGES PTPN14 RNASE4 SH3GL3 SLC6A12 SNRNP25
Column: media-6.csv--Unnamed_227

Genes (13): ALDH8A1 BEND3 BMP6 CAPN3 DYSF GALNT14 HERC1 MFHAS1 PTPRB SINHCAF SLC25A19 SPECC1 TP53I11
Column: media-6.csv--Unnamed_228

Genes (13): AIMP1 ASB16 BCL6 BSN COLQ EI24 GPR135 PTPRE RNF213 SH3TC2 SLC7A1 UBL4A WIZ
Column: media-6.csv--Unnamed_229

Genes (13): BICDL1 ENTPD2 GPAM MBD4 MOB1B PTPRF RNASEL RRAGD SEBOX SLC8A2 TKTL1 TMEM53 TRRAP
Column: media-6.csv--Unnamed_230

Genes (13): ACOX2 ALS2 ARSJ CAPS EXOC4 LY6G6D PDLIM7 PTPRG SKAP2 SLC8A1 TP53I3 TSPOAP1 VPS16
Column: media-6.csv--Unnamed_231

Genes (13): ARID1A CAST FANK1 FUBP3 NRG2 PRM3 PTPRJ QSOX1 SHB SLC9A1 SRD5A3 TGIF2 TIMM50
Column: media-6.csv--Unnamed_232

Genes (13): AXIN1 CCND2 CDH26 CHD8 DYSF G6PC3 MACROH2A1 MAPKAPK2 MCPH1 MPP4 PTPRK SHC1 SLC9A3
Column: media-6.csv--Unnamed_233

Genes (13): AXIN2 BACH2 BCAT1 CACHD1 CYTH3 EBF2 H6PD MOB1B PTPRM SLC10A1 TOP3B TRRAP USB1
Column: media-6.csv--Unnamed_234

Genes (13): ACOX2 AP3D1 BCAR1 BRAP ELOVL5 MGME1 PDLIM7 PTPRN2 QDPR RHBDF2 SLC12A2 SPINK8 ZSWIM6
Column: media-6.csv--Unnamed_235

Genes (13): BTRC CAST CDC45 CYTH1 GTPBP1 PTPRO RAB1A RPAP3 SLC12A3 SLC71A1 TIMM50 TNRC6C TRMT11
Column: media-6.csv--Unnamed_236

Genes (13): ACOX3 ARHGAP10 CAPZB CCND3 CEP41 CSRNP1 DTD1 MAPKAPK2 PPCDC PTPRR RAB2A SLC12A4 USP37
Column: media-6.csv--Unnamed_237

Genes (13): AXIN1 CYTH3 FZD6 GTF2IRD1 HPSE2 ITGB1BP1 NEIL1 P4HA2 PTPRS RGL2 SHTN1 SLC15A2 URAD
Column: media-6.csv--Unnamed_238

Genes (13): AASDHPPT ARRDC1 AXIN2 CPNE5 ENTPD5 FBXW4 FZD9 HSPBAP1 MGME1 PTBP2 RAB3B SLC16A1 USP13
Column: media-6.csv--Unnamed_239

Genes (13): BCL7A BRAP CYTH1 DNER GFI1B GORASP1 HPS4 ICE2 NGB NR1D1 PTPN1 RAB3IL1 SLC34A1
Column: media-6.csv--Unnamed_240

Genes (13): BABAM2 BMPR1A CARS1 CDC45 DRC1 DTD1 NAV3 NCKAP5L NYX PLEKHF2 PVR RAB4A TMPRSS3
Column: media-6.csv--Unnamed_241

Genes (13): CAPZB CDC42BPB COPB2 GBA2 ITGB1BP1 NAV2 NECTIN1 NUCKS1 PARP8 RAB5B RNPEP SLC18A2 TCF7L1
Column: media-6.csv--Unnamed_242

Genes (13): ABCC10 BCAT2 C3orf52 CD9 DRC1 ELAC2 FZD6 GSG1 SLC19A1 SOX13 UNKL WDFY4 WFDC1
Column: media-6.csv--Unnamed_243

Genes (13): ALX4 COPB2 DENND1A DRC3 FGD3 FZD9 NECTIN2 NLRX1 PREPL RAB6A REEP6 SHOX2 SLC20A2
Column: media-6.csv--Unnamed_244

Genes (13): ATG16L2 BMPR1B CDCA3 CREB5 CTDSP1 FASTKD1 GFI1B MAP4K2 MEAK7 MFSD1 NAA35 UBE2Q2 WDR46
Column: media-6.csv--Unnamed_245

Genes (13): ABCD3 KATNAL2 MAD2L1BP MVB12B PLPPR2 RAB27A RTL10 S1PR2 SCOC SLC22A1 SLC7A14 TCF7L1 ZBTB22
Column: media-6.csv--Unnamed_246

Genes (13): ABCD4 ADAMTSL1 ADPGK ARHGAP24 DHX35 PRDX6 PTPN2 RABGGTA SEC16B SLC22A3 SMURF2 ZDHHC14 ZNF276
Column: media-6.csv--Unnamed_247

Genes (13): CASP2 CCDC136 GSG1 KIAA1614 PEX11G PXMP2 RAB5C REEP6 RIC8A SLC22A4 STBD1 STEAP4 WTAP
Column: media-6.csv--Unnamed_248

Genes (13): ACVR2B AKAP12 CYB5R5 DRC3 GALNT12 H3C6 PXN RAC1 SELENBP1 SFMBT2 SLC22A5 SMYD3 UBE2Q2
Column: media-6.csv--Unnamed_249

Genes (12): ATPAF1 B3GNT7 BBS2 CCDC102A KATNAL2 MIIP ODAD4 PGLYRP1 PRX RAC2 SLIT1 ZMAT4
Column: media-6.csv--Unnamed_250

Genes (13): ADAMTSL1 ARHGAP24 CD44 CELF6 COQ10A FAM110A GPR107 LIMD1 MTARC1 PEX5 RAD9A SLIT3 TOP6BL
Column: media-6.csv--Unnamed_251

Genes (13): AIF1L CD47 EEFSEC EPPK1 GLB1L2 IGDCC4 LRRK1 PARP12 PYGB RAD21 SMARCA2 SOCS6 SRSF11
Column: media-6.csv--Unnamed_252

Genes (13): ASIC3 CASP2 FKBP10 GAREM1 KALRN NCOR1 NOL9 PEX11G PYGL RAD23B RILP SMARCA4 ZFYVE28
Column: media-6.csv--Unnamed_253

Genes (13): B3GNT7 COG3 COLGALT1 CREB3L2 DPH6 H3C6 NCOR2 OLFM2 PTPN3 PYGM RAD51C SMAP1 STK33
Column: media-6.csv--Unnamed_254

Genes (13): CDKL2 COQ10A IPPK MTRF1 NPEPL1 NREP ODAD4 PLEKHA3 PLEKHB1 PTPN4 RAD51B TMUB1 TRAPPC11
Column: media-6.csv--Unnamed_255

Genes (13): C14orf93 FAM110A MEAF6 MOK OLFM2 PHACTR4 RASSF5 SCUBE2 SYT8 TBL1XR1 TP53INP2 TRAF4 TRIP12
Column: media-6.csv--Unnamed_256

Genes (13): AAGAB ABCG1 AIF1L BCL2L12 BCL9 ILRUN NREP RAD51D SMARCB1 SRPRB TRIB3 TRIP11 UBE3D
Column: media-6.csv--Unnamed_257

Genes (12): CAPRIN2 CCNG2 CELSR1 ENOPH1 MARK4 PGAP3 RAF1 RILP RTP3 SIAH2 TRIP12 VPS37B
Column: media-6.csv--Unnamed_258

Genes (13): CCM2 COG3 MICAL1 RAB40C RAG2 RGS6 RHOU ROBO1 TMEM250 TRIP10 TRIP11 ZNF768 ZSCAN18
Column: media-6.csv--Unnamed_259

Genes (13): ABHD17C CD53 CERK GRAMD2B GUCD1 IL22RA1 ODAD1 PGAP3 PTPN11 ROBO2 TAF1C TMUB1 WDR59
Column: media-6.csv--Unnamed_260

Genes (13): AACS ACTA2 CCNB1IP1 CRTC3 MNMIP1 NUP155 RASSF5 ROM1 RPRD1B TAF1B TRIP10 TRIP4 ZMIZ2
Column: media-6.csv--Unnamed_261

Genes (13): BCL2L12 C11orf68 CCDC181 GINS3 GTF3C4 NARS2 ODAD1 RALGDS RORA TAF1A TESMIN ZBTB10 ZNF77
Column: media-6.csv--Unnamed_262

Genes (13): B4GALT6 CATSPERG CCM2 EPS8L2 FEZ2 H4C3 KCTD14 MAP3K14 PRUNE1 RANBP1 RORB TBC1D17 TRIP4
Column: media-6.csv--Unnamed_263

Genes (13): CD163 ECHDC3 FAM167A FEZ1 GTF3C4 LMF1 RANGAP1 RORC SMARCC1 SNX21 ZMIZ2 ZNF462 ZP4
Column: media-6.csv--Unnamed_264

Genes (13): ARHGAP22 ARHGEF10 B4GALT6 CLIC3 DDX31 DYNLRB2 H4C3 HAUS8 LMAN1L PTPN13 RAP1A RASL11B ROS1
Column: media-6.csv--Unnamed_265

Genes (13): B4GALT5 BRSK2 DYNLRB1 HAUS8 IKBKE KMT2C LRRC61 MAFK RAP1B RMND5A RP9 SELENOO SLC4A5
Column: media-6.csv--Unnamed_266

Genes (13): B4GALT5 CCDC3 CNOT8 DEPTOR DLGAP3 HIP1R PTPN14 RAP1GAP RPA3 SH3PXD2A SLC25A22 TLN2 TMEM108
Column: media-6.csv--Unnamed_267

Genes (13): BAZ1B BCR CD99L2 CNOT8 DYNLRB2 EPS15L1 LYNX1 MICAL2 PTPRB RAPSN ST6GAL1 TAOK2 ZNF750
Column: media-6.csv--Unnamed_268

Genes (13): CHID1 DYNLRB1 FNIP1 NDST3 NMNAT1 PTPRE RARA RPL8 SINHCAF TAOK2 TRAPPC9 ZNF616 ZNF668
Column: media-6.csv--Unnamed_269

Genes (13): FER1L5 FZD3 NDST3 P2RY12 PPM1F PTPRF RARB RPL22 SH3BGRL2 TLN2 TRAK2 TXNL1 WIZ
Column: media-6.csv--Unnamed_270

Genes (13): CRISPLD1 FAM110B GEMIN7 JAM3 NHERF2 PTPRG RALGPS1 RARG RPL23A RRAGD SLIT2 SMARCD1 ST3GAL1
Column: media-6.csv--Unnamed_271

Genes (13): CD58 ELMO3 FBXO44 FERMT3 LY6G6D MRPL23 PTPRJ RARRES1 RPS6KL1 SEMA5A SMARCD2 ST3GAL2 TXNL1
Column: media-6.csv--Unnamed_272

Genes (13): CPNE6 KATNBL1 KLC2 MED30 NRIP2 PLCH2 PRM3 PTPRK RARRES2 RPL24 SMO TADA2B TRAPPC9
Column: media-6.csv--Unnamed_273

Genes (12): FBXL17 HYAL3 MCFD2 MCTP1 MPP4 PTPRM RASA1 RPL35A SH3BGRL2 SKIC3 SMPD1 TBCK
Column: media-6.csv--Unnamed_274

Genes (12): BCAT1 BMF INHBE JAM3 MICALL2 PTPRN2 RASGRF1 RPLP2 SMPD2 ST3GAL4 TJAP1 TTLL4
Column: media-6.csv--Unnamed_275

Genes (12): FERMT3 KL MARCHF7 PTPRO QDPR RASGRF2 RIOK1 RPS3 SIGLEC1 SOCS5 SPAG9 SUGCT
Column: media-6.csv--Unnamed_276

Genes (12): ARHGAP18 BTAF1 CLMN HIVEP3 MDC1 NRIP2 PTPRR RAB1A SLC25A18 SNAP25 SPATA20 ZNF704
Column: media-6.csv--Unnamed_277

Genes (12): ATG10 CADPS2 CRISPLD2 ERI1 GSDMD IQCB1 KDM5A PTPRS RAB2A RPS6KA1 SLC13A3 SNAPC1
Column: media-6.csv--Unnamed_278

Genes (12): AIDA EVA1C ITCH PTBP2 RAB3B RAB9A RPS6KA2 SCRN2 SNRPA SPRING1 YPEL3 ZNF516
Column: media-6.csv--Unnamed_279

Genes (12): ALG9 CD59 GPRC5A GRWD1 HYAL3 NGB NHERF1 NTN4 RAB3IL1 RPS6KA3 SNRPD3 USP46
Column: media-6.csv--Unnamed_280

Genes (12): ARMC5 BDH1 CACNG8 KIF3B LONP2 LPIN2 NIBAN2 PVR RAB4A RIOK1 SNRPE YIF1B
Column: media-6.csv--Unnamed_281

Genes (12): BCKDHA BNIP3 HPS6 MARF1 MLIP NECTIN1 RAB5B RBP5 RRAD SLC25A18 VWA1 ZFYVE9
Column: media-6.csv--Unnamed_282

Genes (12): BCAT2 DUOXA1 EIF5B ITCH PPT2 RBM4B RFX7 RRBP1 SIGIRR SNTA1 VASH2 WFDC1
Column: media-6.csv--Unnamed_283

Genes (12): FRMD8 GRWD1 GSTCD NECTIN2 RAB6A RBL1 RREB1 SLC25A44 SNTB1 ST3GAL3 STPG1 TM9SF2
Column: media-6.csv--Unnamed_284

Genes (12): COX5A CTDSP1 MAD1L1 MAP4K2 NFS1 PLEKHA2 RRM2 SNTB2 ST8SIA1 TTC21B TTI1 ZNF484
Column: media-6.csv--Unnamed_285

Genes (12): ABCD3 ESYT3 FAM53B LONP2 NRXN1 PAPOLG PRC1 RAB27A RBL2 RTKN SLTM SOAT1
Column: media-6.csv--Unnamed_286

Genes (12): ABCD4 BMP1 CLIP1 DEPDC5 EHMT1 GRHPR HRH4 MCU RABGGTA RBP5 SOD3 TAF3
Column: media-6.csv--Unnamed_287

Genes (12): BNIP3L CAMKMT KDM4A OTOF PMEL PXMP2 RAB5C RBM4B RTN1 SCPEP1 SLC7A6 TMEM120A
Column: media-6.csv--Unnamed_288

Genes (12): COG1 EFCC1 FRMD8 LPIN3 N4BP1 PXN RAB34 RAC1 RBM4 RXRA SLC13A2 SORL1
Column: media-6.csv--Unnamed_289

Genes (12): BBS2 CLMP GPR61 MAD1L1 RAC2 RASAL3 RBMS1 RXRB SOS1 STARD13 TGFBRAP1 VGLL4
Column: media-6.csv--Unnamed_290

Genes (12): ESYT3 HS6ST1 METTL8 NUP93 PEX5 PIAS2 RAD9A RBMS2 RYK SOX5 TBC1D10A TTC23
Column: media-6.csv--Unnamed_291

Genes (13): BCKDHB COX19 EDEM1 GCNA KDM8 MRPL14 PYGB RAD21 RYR1 SOX12 STOML1 TAF3 USHBP1
Column: media-6.csv--Unnamed_292

Genes (13): FOXP2 PEAK1 PUM1 PYGL RAD23B RBP2 RECQL5 RYR2 SIPA1 SLC25A2 SP2 TMEM120A ZNF486
Column: media-6.csv--Unnamed_293

Genes (12): ASH2L CPLX3 DST FGFBP2 PIGS PIP4K2C PPP6R2 PYGM RAB34 RAD51C RECQL5 RYR3
Column: media-6.csv--Unnamed_294

Genes (13): BDNF CCND1 CLDN8 DHX34 GPR61 KCTD10 NHEJ1 NT5DC2 PIGS PLEKHB1 RAD51B SELENOF SPAG1
Column: media-6.csv--Unnamed_295

Genes (13): KRTAP3-1 MOK MRPS9 PYGO2 RCN1 SELENOF SORT1 ST18 SYAP1 TBC1D10A TP53INP2 UAP1 ZDHHC11
Column: media-6.csv--Unnamed_296

Genes (13): BCO2 CSPP1 LDB2 MRPS6 RAD51D RDH5 S100A9 SFXN1 SPARC SRPRB STARD3NL SYAP1 ULK2
Column: media-6.csv--Unnamed_297

Genes (13): BCL2 CLDN9 ENOPH1 HERPUD1 HSPB9 MRPS5 NHERF4 RAF1 S100B SLC25A2 SPAST STK40 ZRANB2
Column: media-6.csv--Unnamed_298

Genes (13): GARRE1 PRPH2 RAG2 RHOU S100P SFXN1 SFXN5 SKI SNX25 SPG7 SPOCD1 SPRTN TLCD3A
Column: media-6.csv--Unnamed_299

Genes (13): ABHD17C CFB EPHX3 HDAC10 HSPB9 IL22RA1 IL33 KCTD10 RDX SKIL SNRNP40 SPI1 USP6NL
Column: media-6.csv--Unnamed_300

Genes (13): ACTA2 BPGM KRTAP3-1 MRPL34 NOS1AP ORMDL1 RASSF4 RELA RPRD1B SAFB SFXN5 TM4SF20 ZNF697
Column: media-6.csv--Unnamed_301

Genes (13): MRPL32 NEK11 PKMYT1 RALGDS RELB SAG SNRNP40 SPP1 STARD3NL SYTL3 TM2D1 ZNF646 ZNF77
Column: media-6.csv--Unnamed_302

Genes (13): ARHGAP12 MAPK12 ORMDL1 PIGQ PIP5K1B PRUNE1 RAB11FIP3 RANBP1 REN RPAP2 SKP1 SPTAN1 STK40
Column: media-6.csv--Unnamed_303

Genes (13): CBLL1 MED21 PINK1 RANGAP1 RENBP SECISBP2L SLC22A23 SLC4A11 SPRTN SPTB TJP2 USP14 ZNF462
Column: media-6.csv--Unnamed_304

Genes (13): ARHGAP22 BCORL1 DOCK4 FADS2 HDAC10 NUDT18 PIP4K2B RAP1A SKP2 SPTBN1 TJP2 UPF1 ZNF251
Column: media-6.csv--Unnamed_305

Genes (13): ABCC12 FADS2 HDAC9 IMMP2L KMT2C PLA2G6 RABEP2 RAP1B RET SATB1 SLA SRC USP2
Column: media-6.csv--Unnamed_306

Genes (13): ABCC12 AKR1D1 BCL2L1 CYP7B1 DLGAP3 KIFC2 RAP1GAP REEP1 SBF1 SLC4A11 SPNS1 UBA5 USP34
Column: media-6.csv--Unnamed_307

Genes (13): ACD BFSP1 BRCA1 CCDC8 CCP110 CD86 CREB3L1 EPS15L1 HDAC11 NTN1 PIP4K2B RAPSN REV3L
Column: media-6.csv--Unnamed_308

Genes (13): ATXN1 CYP7B1 NCALD PLA2G6 PLBD1 RAPH1 RARA RFC1 SETD1A SINHCAF SREBF1 TP53INP1 USP10
Column: media-6.csv--Unnamed_309

Genes (13): ARB2A ATXN2 CDYL FMNL3 IFT140 LPCAT1 RARB RFC2 SLC1A2 SPNS1 SREBF2 TP53INP1 WIZ
Column: media-6.csv--Unnamed_310

Genes (13): ABCG2 ATXN7 CDK15 CDYL CERS5 FAM234A PLA2G10 RARG RFC3 RIN3 RRAGD SRP54 ZNF536
Column: media-6.csv--Unnamed_311

Genes (13): ABCG2 BRAF BRIP1 CCDC8 CLSTN3 DPP9 LY6G6D RARRES1 RFNG SCD SLC1A3 TNFRSF8 ZNF672
Column: media-6.csv--Unnamed_312

Genes (13): ATP8B4 CLEC11A MED26 MED27 NCALD OBSCN PRM3 RARRES2 RGN SLC4A3 SLK SRP68 TRIM27
Column: media-6.csv--Unnamed_313

Genes (13): ARB2A EMILIN2 MED27 MPP4 MRPL44 MTA1 PHACTR2 QKI RASA1 RFX1 RPP21 SCN4B SRPK1
Column: media-6.csv--Unnamed_314

Genes (13): BCAT1 BCL2L2 CD81 CYBRD1 ITM2B L3MBTL4 PLA2G10 QKI RASGRF1 SCN8A SPARCL1 SRPK2 TMEM135
Column: media-6.csv--Unnamed_315

Genes (13): AIM2 ATP6V0D1 BMP3 BRIP1 ITM2B NAA60 QDPR RASGRF2 RFX2 RIPOR2 SCN9A SPOP SRPRA
Column: media-6.csv--Unnamed_316

Genes (13): AIM2 HIVEP3 ITPRID2 KATNAL1 MAP4K4 OBSCN RAB1A RFX3 SCN10A SEC22C SPEF2 STARD8 UPF3A
Column: media-6.csv--Unnamed_317

Genes (12): ADGRV1 EIF2AK3 KDM5A MAP6D1 NUP210L RAB2A RFX4 SCNN1A SLC1A7 SPARCL1 SSR1 TBKBP1
Column: media-6.csv--Unnamed_318

Genes (12): DTNBP1 EVA1C HDAC4 HOMER2 INTS3 RGL2 RGS3 SCNN1B SLC16A3 SPOP SSR2 UBXN8
Column: media-6.csv--Unnamed_319

Genes (12): CNOT9 FHIP1B HOMER1 KATNAL1 NTN4 RAB3B RGS7 SCNN1D SLC2A1 SSTR3 TNIP3 TOX
Column: media-6.csv--Unnamed_320

Genes (13): ADGRV1 AKAP7 ARHGEF6 ARMC2 CACNG8 KIAA0319L LZTS3 RAB3IL1 RGS10 SCP2 SLC2A5 SLC39A13 SSTR5
Column: media-6.csv--Unnamed_321

Genes (13): AKAP7 BCKDHA CD151 DENND2B DTNBP1 MYCBPAP P2RX6 RAB4A RGS12 SCTR SH3BP5 SLC3A1 SYNPO2L
Column: media-6.csv--Unnamed_322

Genes (13): ANKRD27 BMP4 COQ8B PCYT1B R3HDM4 RAB5B RASSF2 RHEB SH3BP5 SIGIRR SLC10A7 SRL STAC
Column: media-6.csv--Unnamed_323

Genes (13): ANKRD27 BCAT2 BICD1 CCNP CHST3 GRK1 PCYT1B RAPGEF5 RBL1 SLC4A1 STAT1 TMEM259 ULK1
Column: media-6.csv--Unnamed_324

Genes (13): AIFM1 BCLAF1 CCL16 CD34 CHST3 ENKD1 PLEKHA2 RAB6A RING1 SLC35E1 SLC4A2 STAT3 ULK1
Column: media-6.csv--Unnamed_325

Genes (13): AKAP6 ARL6 BCL3 CCL17 CD34 DERL3 EIF4A3 ENKD1 KAT6A MAP4K2 NADK RBL2 STAT4
Column: media-6.csv--Unnamed_326

Genes (13): AFAP1 AKAP6 ARL6 ATG13 ATG5 BID HRH4 L2HGDH RAB27A RRP9 STAT5B USP44 ZSWIM4
Column: media-6.csv--Unnamed_327

Genes (13): ATG5 CBFA2T2 CX3CL1 DHDDS GPBP1L1 RABGGTA ROCK2 SCPEP1 SLC41A2 SMTN STAU1 TM9SF4 USP44
Column: media-6.csv--Unnamed_328

Genes (12): ATG12 CPLANE1 MAPK8IP1 MYG1 PCBD2 RAB5C RBM4 ROCK2 SDC1 STIM1 SYNDIG1 TBC1D5
Column: media-6.csv--Unnamed_329

Genes (13): ACAD11 CDA FAM3A MAPK8IP1 NEK4 NOL10 PRAM1 RAC1 RBMS1 SDC2 SLC5A3 STX8 SYNGR3
Column: media-6.csv--Unnamed_330

Genes (13): CEP78 CHST10 ERMP1 PIEZO1 QRFPR RAC2 RBMS2 RNASE1 SDC4 STK3 STX8 SYNGR2 WNK4
Column: media-6.csv--Unnamed_331

Genes (13): BCAR3 BCKDHB CHST10 DENND1C PGS1 RAD9A RNASE4 RNF144A RNF185 SDCBP STK4 USP42 WNK2
Column: media-6.csv--Unnamed_332

Genes (13): ACAD11 CASTOR1 CDKL5 CEP76 CXCL12 EVA1A MATR3 PGS1 PKDCC RAD21 RBP2 SCARB1 SLC25A19
Column: media-6.csv--Unnamed_333

Genes (13): ABHD4 BCL6 CPLX3 CTDP1 JADE1 KAT8 PSMF1 RAD23B SCARB1 SKOR2 SNX17 STK10 USP42
Column: media-6.csv--Unnamed_334

Genes (13): CCND1 COL23A1 DENND2D KIAA0586 KIF23 PKNOX2 PPP1R1B PSMF1 RAD51C RNASEL STK11 ZBTB8A ZNRF3
Column: media-6.csv--Unnamed_335

Genes (13): ARID5B ATPAF2 EVA1A EXOC4 KIF23 MTSS1 RAD51B RCN1 RNF123 SCD5 SLC6A4 STRN TBX4
Column: media-6.csv--Unnamed_336

Genes (13): ANXA9 ATAT1 EBAG9 KAT8 MOK RDH5 SCARB2 SERTAD2 SLC4A7 SLC6A6 STX1A TGIF2 THADA
Column: media-6.csv--Unnamed_337

Genes (12): BCL2 BLTP1 CDH26 CENPL CKAP5 MAGED1 PPP1R1B RAD51D SLC4A8 STX3 UBE2O WLS
Column: media-6.csv--Unnamed_338

Genes (13): ADAMTS4 ARID5B ASCC2 BACH2 GRHL2 MAML1 PIEZO2 PRPH2 RAF1 SCARB2 SLC6A9 SMDT1 STXBP1
Column: media-6.csv--Unnamed_339

Genes (13): ANXA9 DSN1 ELOVL5 FXR2 MAGED1 NLRC5 RAG2 RDX SCAF11 SH2D4A SLC6A11 SULT1A1 TATDN2
Column: media-6.csv--Unnamed_340

Genes (13): ANTXR1 BLTP1 DAZAP2 IFT56 IL22RA1 MYOM2 NSUN3 RELA RPH3AL SLC6A12 SPTLC2 SULT2B1 TRMT11
Column: media-6.csv--Unnamed_341

Genes (13): ACTA2 ADAMTS1 ASCC2 BMP6 GDF15 PPCDC RELB SDHB SPOCK2 STN1 STX7 SUOX YTHDC1
Column: media-6.csv--Unnamed_342

Genes (13): ABCC8 ELOVL7 FXR2 HPSE2 IP6K1 LOXL4 MIDEAS NAPB NLRC5 RALGDS REN SLC6A13 TBPL1
Column: media-6.csv--Unnamed_343

Genes (13): AASDHPPT ANTXR1 CABLES1 CALD1 CD38 ELMOD3 RANBP1 RENBP RNF40 SLC17A9 SLC7A1 SPTLC2 SURF4
Column: media-6.csv--Unnamed_344

Genes (12): ARHGEF2 BCL7A CTIF ELMO2 ESRP2 GDF15 NPEPPS RANGAP1 SLC7A2 STX7 SURF6 UPF1
Column: media-6.csv--Unnamed_345

Genes (13): BST2 CHD6 DELE1 DOCK5 GALNT11 LOXL4 NYX RAP1A RASSF9 RET SCAMP1 SLC8A2 TBPL1
Column: media-6.csv--Unnamed_346

Genes (12): BCL2L1 CD38 CHTF18 ELMOD3 FAR1 PSME3IP1 RAP1B RNPEP SFI1 SVIL TECR WDR20
Column: media-6.csv--Unnamed_347

Genes (12): BFSP2 CHD6 ELAC2 GIT2 NPEPPS PHC3 RAP1GAP REV3L RFT1 SYN1 TMEM59 TNN
Column: media-6.csv--Unnamed_348

Genes (13): ALX4 BAG3 CIDEC FAR1 KEAP1 RAPSN RFC1 SCAMP1 SETD3 SLC7A4 SYN2 TTC5 WWC2
Column: media-6.csv--Unnamed_349

Genes (13): BFSP2 C11orf52 DGLUCY MRPS14 NAA35 PTGES RARA RFC2 SLC8A1 SYT1 TECR TSC22D2 USP48
Column: media-6.csv--Unnamed_350

Genes (13): CD247 CUL7 EI24 MCUR1 MEX3B NRSN2 RARB RFC3 SCOC SETD3 SLC9A1 TACC1 TMEM59
Column: media-6.csv--Unnamed_351

Genes (13): ARHGEF17 BAG3 COG7 DHX35 ENTPD2 NECAB3 RARG RFNG SLC8B1 SLC9A3 TACR1 USP48 ZNF541
Column: media-6.csv--Unnamed_352

Paper: PMC9901011 (part 2 of 9)
